Gene lists read by software from the paper's tables and supplementary files (Rummagene). Names were converted to human gene symbols, whatever the organism studied; row order is not kept.

Genes (523): AASDH ABCC5 ABCF2 ABHD12 ACHE ACOT2 ACSL1 ADGRG1 AGBL5 AHI1 AHNAK AHSA1 AIG1 AIMP2 AJUBA AKAP13 AMD1 AMZ2 ANAPC15 ANAPC7 ANTXR2 ARAP1 ARFGAP1 ARHGAP26 ARHGEF7 ARID5A ARID5B ARMC8 ARPC4 ARRDC2 ART3 ASPH ASPSCR1 ATAD3A ATF7 ATF7IP ATM ATRAID ATXN7L1 B3GALNT2 BABAM2 BCAP29 BCAR3 BCL2 BIRC2 BNIP3L BORCS8 BRD8 BROX BTD BZW1 C18orf54 C1QTNF1 C6orf89 C9orf72 CAB39L CACYBP CALM3 CAPN2 CAV1 CC2D2A CCSER2 CD48 CD81 CD9 CDK5RAP3 CDKL3 CELF2 CENPK CEP112 CEP57L1 CEP63 CERCAM CFAP119 CFAP298 CFLAR CHCHD3 CHD9 CHLSN CHMP7 CHN2 CIC CLCN3 CLEC3B CLK3 CLPTM1 CMC2 CMTM3 CNOT10 CNOT4 CNOT8 CNP CNPY2 CNRIP1 COMMD1 COMT COPS7B COQ7 COX20 COX4I1 CPEB1 CREM CRIP2 CRY2 CSPP1 CTNNA3 CTPS1 CTSC CUL4A CUX1 CYBC1 CYTH1 DAAM1 DBI DCAF8 DCLK1 DCUN1D4 DDR1 DDX21 DDX31 DDX3X DEGS1 DGKA DGLUCY DHRS7B DHX30 DIAPH3 DLC1 DLGAP4 DMD DMTF1 DOCK7 DPM1 DPYSL2 DRC8 DUSP15 DUT DYNC1LI2 DYNC2I1 EIF2B3 EIF3C EIF5A ELOVL5 ELP3 ENSA EPC1 EPDR1 ERBB3 ERC1 ETF1 ETFDH ETS1 EXD2 EXT2 EYA3 FAAP20 FADS2 FAM120B FAM53C FBXL4 FDFT1 FGD4 FGGY FLCN FLVCR2 FNIP1 FPGS FRMD3 FRMD6 FUT8 GAMT GAPDH GART GAS7 GFOD2 GGA1 GGPS1 GIGYF2 GLDN GNAI2 GPI GPN1 GPR137 GPX4 GRK4 GSN GTF3C3 GTPBP3 HBP1 HBS1L HDDC3 HDLBP HEXA HEXIM2 HIKESHI HMBS HMOX2 HNRNPH3 HNRNPM HSF2 HSP90AA1 IDH3B IFRD1 IFT27 IGFBP7 IL25 INSC IPO11 ITFG2 ITGA6 ITGB3BP KAT6A KCNAB2 KDM4C KIF22 LAMTOR4 LARP4 LAYN LDHA LEPROT LHPP LIMCH1 LMNA LMTK1 LRMDA LTAP1 LUC7L2 LYPLAL1 LYRM1 LZTFL1 MAD1L1 MAD2L1BP MAP1B MAP4 MAPK3 MAPK8 MAPKAP1 MATR3 MBD1 MBD2 MBNL1 MBP MDH1 MDM2 MED23 MED27 METTL21A METTL6 METTL9 MFAP3L MGST2 MIB2 MICAL3 MKLN1 MLLT10 MLST8 MOB4 MORN1 MPST MRPL18 MRPL20 MRPL40 MRPS25 MSL3 MTERF4 MTUS1 MYL12A MYNN NAA20 NAA38 NAA60 NABP1 NAP1L1 NARF NAXD NCK1 NCOR1 NDUFA10 NDUFA11 NDUFA5 NEDD9 NFIA NFIC NFKBIB NHERF2 NNT NOL4L NOL7 NPEPL1 NR1H3 NR2F2 NR3C1 NR4A1 NREP NSD1 NUBP1 NUBPL NUDT8 NUDT9 NUP50 NUP85 OARD1 OCIAD1 OGDH OGFOD2 ORC5 OSBPL8 OSCP1 PACRGL PAIP2 PAM PAQR4 PBLD PCDH9 PCNT PDGFRA PDGFRB PDK2 PDLIM2 PHACTR4 PHF8 PHLDA3 PIK3R1 PIK3R3 PKIG PLEKHA7 PLEKHB1 PLEKHJ1 PLPP5 PMP22 PNISR PNKD POFUT2 POLR1B POLR1D POLR2F PPFIBP2 PPP1R12B PPP1R8 PPP2R3A PPT2 PPWD1 PRDM2 PRDX5 PRKCZ PRORP PSMA1 PSMC5 PSME3 PTPA PWP1 QTMAN R3HDM1 RAD17 RAD9B RAI14 RANBP1 RARA RASAL2 RBBP4 RBL2 RBSN RCAN1 RDM1 RGS3 RIN2 RMDN2 RNF34 RNF6 RPGRIP1L RPL27 RPS15 RPS6KA5 RSRP1 RTN4 RUSC1 RXYLT1 S100PBP SASH1 SCHIP1 SCOC SCP2 SDK1 SEC13 SECISBP2 SEMA3B SEMA4A SERF2 SERINC5 SESN1 SF3B1 SH2D4A SH3BP5 SHISA4 SHISA5 SHROOM2 SLC25A35 SLC38A6 SLC38A9 SLC39A13 SLC39A3 SLC3A2 SLC4A2 SLC50A1 SLC61A1 SLCO3A1 SLX9 SMIM5 SMTN SMUG1 SNAPC2 SNAPC5 SNRNP35 SOD2 SORBS3 SPHK2 SREBF1 SSH1 SSH2 SSR4 ST7L STAT1 STX2 STX7 SUCO SUN1 SUPT3H SWI5 SYNPO TACC1 TACC2 TADA3 TAF1D TAPBP TBC1D14 TBC1D7 TCF4 TCIRG1 TEAD4 TECR TEDC1 TEF THADA TIA1 TMCO4 TMED4 TMEM161B TMEM167B TMEM184B TMEM220 TMEM59 TMEM62 TMUB2 TMX3 TNRC6A TNRC6B TOM1 TPM4 TRABD TRAPPC10 TREX1 TRIP12 TRIP4 TRPM3 TSC2 TSGA10 TTC3 TTC9C TUBB TUBB6 TXNRD1 TZMP1 UBA52 UBE2V1 UGP2 UPF3A URGCP UROS USB1 USP28 USP4 USP48 USP6NL USPL1 VBP1 VGLL3 VGLL4 VIRMA VPS33A VRK3 WAC WDPCP WDR33 XAF1 XRCC6 XRN1 XRN2 YBX1 YJU2B YTHDF2 ZC3H13 ZCCHC7 ZDHHC17 ZFAND1 ZFP1 ZFP41 ZFTRAF1 ZFYVE1 ZFYVE16 ZMYND8 ZNF106 ZNF24 ZNF276 ZNF280D ZNF3 ZNF346 ZNF397 ZNF398 ZNF408 ZNF451 ZNF503 ZNF574 ZSCAN12
Column: 12864_2020_6963_MOESM3_ESM.xlsx-Sheet_1-Unnamed_1
Caption: in Schwann cells, we assessed the complexity of human RefSeq transcripts annotated for the **2**  Additional file 3: Supplementary Table 2. Genes that harbor SOX10-associated transcription start sites (TSSs) and are annotated with multiple isoforms in the human RefSeq database. First column: A list of all genes that harbor a SOX10-associated TSS (reside near SOX10 and H3K4me3 ChIP-Seq peaks) and are annotated with at least two unique transcript isoforms in human RefSeq. Second column: A list of all genes that harbor a SOX10-associated TSS and are annotated with at least two unique transcript isoforms in human RefSeq that also confer unique protein-coding sequences. Third column: A list of all genes that harbor a SOX10-dependent TSS (exhibited reduced expression upon loss of SOX10 in S16 cells) and are annotated with at least two unique transcript isoforms in human RefSeq. Fourth column: A list of all genes that harbor a SOX10-dependent TSS and are annotated with at least two unique transcript isoforms in human RefSeq that also confer unique protein-coding sequences

Genes (76): ABHD16A ACLY ADGRG1 ANK3 APP ARHGAP26 ART3 BCAS1 CAB39L CAPG CARHSP1 CASKIN2 CCSER2 CD81 CD9 CHN2 CLIC1 CNN3 CNP COMMD1 COQ7 CRYAB CTNNA3 CYP51A1 DBI DCLK1 DDR1 DIAPH3 DUSP15 EPB41L2 ERBB3 FDFT1 FLVCR2 FXYD1 GAS7 GLDN GPSM3 HMGCS1 IL25 INSC ITGA6 LAYN LDHA LIMCH1 LMTK1 LPAR1 LRRC4B MBP MCCC1 MICAL3 NABP1 NDRG2 NR4A1 PAQR4 PLEKHB1 PMP22 PMVK RAB13 RAB2B RASA3 RASAL2 RPS6KA5 SEMA3B SH3BP5 SH3KBP1 SHROOM2 SMIM5 SNAPC2 SORBS3 TACC1 TACC2 TCF4 TGFBR3 TRPM3 WDR4 ZNF106
Column: 12864_2020_6963_MOESM3_ESM.xlsx-Sheet_1-Unnamed_2

Genes (54): ADGRG1 AHI1 ARHGAP26 ART3 CAB39L CCSER2 CD48 CD81 CD9 CHN2 CNP COMMD1 COQ7 CTNNA3 CTSC DBI DCLK1 DDR1 DIAPH3 DUSP15 ERBB3 FDFT1 FLVCR2 GAMT GAS7 GLDN IL25 INSC ITGA6 LAYN LDHA LIMCH1 LMTK1 MBP MICAL3 NABP1 NR4A1 PAQR4 PLEKHB1 PMP22 RASAL2 RPS6KA5 SEMA3B SERINC5 SH3BP5 SHROOM2 SMIM5 SNAPC2 SORBS3 TACC1 TACC2 TCF4 TRPM3 ZNF106
Column: 12864_2020_6963_MOESM3_ESM.xlsx-Sheet_1-Unnamed_3

Paper: PMC7430845
